Gene lists read by software from the paper's tables and supplementary files (Rummagene). Names were converted to human gene symbols, whatever the organism studied; row order is not kept.

Genes (1116): DBT, AHSG, DLG2, ACSL6, SEPSECS, TNFSF4, SLC6A3, QDPR, PROCA1, ALAS1, ATIC, ACSM1, ARSD, PGP, BRS3, SH3PXD2A, PHKA1, SUCLG2, GAL3ST4, ATP1A2, CTH, RETN, SCPEP1, GNPNAT1, ITIH4, PLCZ1, ITIH3, GUK1, TH, SLC29A1, NKX1-1, SLC2A1, GSTA4, PIPOX, G0S2, UGT8, PITPNM3, SLC16A3, PAPPA2, NR0B2, ALDH3B1, SLC22A4, PLG, ENAM, ANGPTL4, SERPIND1, AOC3, PGM1, SMPD1, TXN, BAG2, SFTPC, CPT1C, SLC19A3, NFKBIA, GAL3ST3, IGFBP1, LIPC, MTHFD1, HSD17B1, H3C14, CP, UHRF1, FSTL3, H4C4, HMGCL, LPL, SESN1, GLB1L3, FABP5, POLR2G, ALDH8A1, FABP3, RDH16, CXCL10, ABCC2, DTD1, MGST2, SLC22A12, PIM1, TYMS, GNE, LEP, PPP2R1A, LCN15, PID1, SLC6A8, ALDH1L1, CYP3A4, TAT, PPIP5K1, ME3, CES2, ENPP5, SLC19A2, SORD, PTGES, NFE2L2, H3C7, ACE2, GGT5, B4GALT1, DMBT1, PLCD4, COL11A1, ST8SIA6, F5, PDE2A, BACE2, H3C3, IDUA, H3C12, ALDH6A1, TMEM86B, ASS1, ACADL, SLC22A11, MAEL, ATP1B1, PSMD14, PEMT, SLC16A1, LDHA, CDO1, TSPO, TREX1, TXNRD1, OXCT1, BMP4, PER2, DAGLA, CYP7A1, GAMT, IGFBP3, PLA2R1, APOC3, SLC2A4, DRD2, MLYCD, NOS2, NPY1R, PLCG1, CYP1A2, NAT2, ALDH9A1, HPGD, PHGDH, AKR1B10, TNFRSF1A, ACE, AK4, SLC6A6, LDHAL6B, BCHE, H3C1, NUDT7, INSIG1, PLA2G4F, IGFBP4, PRSS1, NAXE, PPARGC1A, SELENOM, SRD5A1, LGALS1, THRSP, SERPINA10, SLC25A19, TIAM2, ST6GAL1, IDI2, CA2, SDHA, CYP3A7, FKBP6, FOXO1, TREX2, ST6GAL2, ST8SIA5, ALOX15, PDPN, NOVA1, PDX1, GC, APOA1, HDAC6, GRIN1, SREBF2, CYP2C8, OCRL, ALDOC, CHIT1, NAA40, PLCL1, ACAT1, ENPP2, ABCC1, SAT2, ISYNA1, CSAD, MTTP, FLAD1, ELOVL3, CNDP1, FMO2, ACACA, RBP4, UGT2B4, ACHE, C3, DHDH, NRROS, NKX2-3, LPCAT4, CYP2B6, ZC3H12A, SLC29A2, KLF4, ITIH6, GRIN2A, GRHL1, FUT2, SRM, CELA3B, PDE8B, MACROD2, MYH4, MID1IP1, MGST1, FBP1, FBN1, TOPBP1, KDSR, CKB, OAS1, PCDH12, TG, PON1, ABCG1, EBPL, FADS1, CYP2J2, RENBP, FAM135B, PDK4, STOX1, PDHA2, GBA1, DUOXA2, PLEK, CYP21A2, NCEH1, ACOX1, HDC, MME, NR1D1, ODAM, CAT, CETP, TNFRSF21, AKR7A3, AOX1, ADH4, B3GAT1, NPAS2, BHMT, CHI3L2, HSP90AB1, ESR1, CKMT2, G6PC3, CHGB, UGT1A8, SORL1, PGM5, H4C1, PLD4, PAX8, SLC2A9, NPPC, ABCA4, CHST1, PGA3, GHRHR, CHST6, APOLD1, XYLT2, PNLIP, CPE, IP6K3, CA3, GBE1, CLN3, AKR1D1, GSTM1, MSMO1, DPYS, NCOR1, MLEC, RETSAT, WNT7B, CYP3A5, SLC34A1, LYZL2, THEM5, BCAN, PLCB1, PPP1R3A, PARP1, LPA, CYP17A1, RBP1, PECR, PLA2G4C, PRKAG2, BCKDHB, PTS, GCHFR, ANGPTL3, NMRK1, ABCG2, UBE2L6, DNAJC15, H4C14, PRKAR2B, LIPE, DUT, RHO, GRHPR, AOC1, CCN2, COMT, ACO1, ACY3, MMAB, MYH3, PRODH, CA12, PFKFB4, GHSR, CYP2D7, SLC7A2, ARG2, MMADHC, ACSL5, P3H2, TTPA, NAAA, IL1B, DNASE1L3, SOD2, AKR7L, ALDH1A3, PLCB2, GDA, H4C8, BDH2, MOGAT2, RGN, GOT1, CS, IGF1, PLIN2, ANKRD23, ACACB, PAFAH1B3, UGT2A1, CD36, MAOB, SERPINA6, NQO1, AGXT2, MTHFD1L, FAXDC2, GK, SULT2A1, SDHB, EVA1A, ACADM, AADAT, H3C4, PRPS1L1, ACSM5, MGLL, SULT1C2, DIO2, PLIN5, ASNS, PDGFB, CYBB, SLC23A2, G6PD, LPIN2, CYP2F1, CELA3A, UGT2B10, ACP6, AEBP1, ARSL, ABCB4, FGA, NEU3, ALDH5A1, FGGY, MFGE8, SCLY, APOA5, DMP1, AK3, RNF180, RRM1, NR5A1, MAPKAPK2, CSF1R, HOGA1, DEGS2, LCMT1, XDH, ST6GALNAC2, CYP11B1, ITPKA, APOF, B4GALNT2, PSPH, SLC52A1, CRAT, NT5C3B, HMGCS2, PTGDR, DPM3, ADM, H3C13, PFKFB2, ADRB3, PLCH1, NAT1, HSPG2, PDGFRB, ACADVL, PCCA, PORCN, CYP2E1, SOAT2, IGFBP2, LIPG, ACER2, BTN2A2, MMUT, ORMDL2, PFKFB1, NEU1, KPNA2, SPNS2, GDPD1, FGFR4, LCAT, SLC7A4, CPXM1, SLC45A3, ST8SIA2, NPBWR1, GCKR, FIGNL1, PDXK, F2, ADA2, AGO2, TNF, LSM11, AMACR, PTHLH, SLC27A6, ESYT3, CREM, PM20D1, MAT1A, AGMO, ONECUT1, MEPE, CRMP1, CRYAB, GSTA2, SULT1B1, CLU, FXN, PRLH, TFAP2B, APOH, HK3, DDX4, SRD5A3, GLB1L, SLC16A11, ACSL1, IHH, WNT5A, PNPLA8, APCS, CBR4, TMEM132A, UGT2B7, B4GALT3, STRA6, TLR2, POLG2, H3C11, PRCP, GGA3, SLC27A2, ABCA1, GAL, EPHX2, HGF, PLA2G1B, SLC5A2, ERLIN1, BRCA1, HMGN5, SLC28A1, ST8SIA3, BGN, APOC1, H3C6, H4C13, CHI3L1, ACOT11, PTGS2, GPC5, FUT1, GLYAT, LRP2, PTGR1, UGT1A10, SRD5A2, ABCD2, NDUFS6, NAGPA, ART4, MYC, DMGDH, PFKP, H4C9, HKDC1, CPD, SULT1E1, FHL2, NT5E, HS3ST4, CTRB2, SULT1C4, LCT, SERINC1, DDO, NADK2, NAT8, KMO, ALDH4A1, FABP6, MACROD1, GDPD2, MPP3, TDRD1, SULT1C3, SLC25A25, ALDH1B1, KYNU, NMNAT2, UNC13A, CKAP4, VKORC1, PRODH2, NUDT10, DLG3, MTHFS, ALDH2, H4C15, SAA1, BCL11B, ACSM2A, EDNRB, ALDOA, H3C10, SLC6A14, CYB5A, B3GAT3, NR1H4, PLCXD1, PCSK1, MKI67, CSGALNACT1, PSMC4, RECQL5, CYP39A1, DDIT4, CSPG4, SNRPB, GCNT3, CDKN1A, DCXR, PDZD11, SLC37A4, TIPARP, ITIH2, FOXM1, SULT1A1, OTOGL, BHMT2, APOM, OTOG, GALR2, FOLR2, WFS1, MELTF, APOL6, STAR, TF, H6PD, HAGH, ABCA3, NOX4, DNTT, SLC16A8, TRIM71, RORA, IFNG, SELENOP, LRP8, FABP1, CA4, SULT1A3, MOGAT3, MFAP4, EDN1, MT3, ITGAV, ME1, ST6GALNAC4, AKR1C2, ISOC1, APOL1, SGPP1, PFKM, SPP1, FASN, CBS, PLA2G4A, SMPD3, KYAT3, ALDH1L2, NEU4, POR, AKR1C4, TP53I3, AMBN, GMPS, GSTO1, PROC, H3C8, PINK1, SQLE, GATA6, VLDLR, AKR1C1, DRD1, MTR, CALCA, CKMT1B, SLC7A8, GCGR, USF1, FGG, CYP27B1, ADAMTS13, PODXL2, PRNP, B3GALNT1, AADAC, INPPL1, SIAE, GPX5, TPK1, CARD11, DHTKD1, PPP1R3B, LYZ, ST6GALNAC5, ELOVL1, CYP1B1, TDRKH, DRD4, H4C11, SULT2B1, DHRS2, CASK, CALB1, SCG2, AQP9, TNXB, RDH5, ADRA1D, LHPP, PCK2, NRG1, LIG1, PHYH, CYP4V2, CA8, ARNT2, ADHFE1, GDPD3, CHGA, MPV17, MIOX, PTX3, SLC34A2, GBGT1, TGFB1, HK2, GPC1, CLPS, RLBP1, CPNE7, CYP4A11, UGT1A7, CYP26A1, CRYL1, GMPR, CYP4F8, LRRK2, PTGIS, EPAS1, SLC17A3, HRAS, PSAPL1, NR1I2, SERPINC1, CYP27A1, MAPK3, PM20D2, ACSBG1, GOLM1, CPNE6, MYH8, AGTR1, UGT1A6, PAX2, DISP3, CYP2W1, DCK, TKTL1, LYRM4, SPARCL1, CMBL, LGMN, CES3, MXRA8, BAAT, DROSHA, SOD1, AACS, GPC3, AKR1B1, SRC, CPS1, AMDHD2, LCTL, GSTA1, INPP4B, CEBPA, POLR2K, ALOX15B, ISOC2, PDE3A, TPH2, SGPP2, SHMT1, SCP2, CUBN, COL2A1, CTSA, GLUD1, FAHD2A, GPAT2, SLC5A6, PCK1, ST6GALNAC6, CYP4F12, AMN, SC5D, TALDO1, DGKQ, TPST1, SLC7A6, PLCE1, SNRPE, RGL1, ITIH1, ADH1A, KYAT1, CTRC, DDAH1, AHRR, PSMD2, MRAP2, SH3PXD2B, FGF23, CD320, PLAAT4, SFTPD, ACOT2, C4A, SLC27A5, ADIPOQ, IGFBP5, UCK2, RDH8, TFAP2A, RDH13, LSR, FMO1, TPH1, MMP1, MYH6, CEL, PCSK9, PNP, MGAM, GGH, GADD45A, FHIT, PDE6A, MPP2, ITIH5, PF4, PDE6B, RBP2, NECAB3, MMAA, MOGAT1, NIT2, PLCH2, PLAAT3, GLA, GPT2, ATP8B1, PPARG, ST3GAL6, HAO1, CYP2C19, SDC3, DXO, CXCL9, H3C15, CHST4, DDC, CKMT1A, CPT2, ALB, CA9, OAS2, CYP7B1, PTPRD, CCN1, SHPK, IL6ST, MSRA, VAV1, CYP2C18, PSMD10, CHST5, ABCA2, BCO2, H4C5, PSMD4, GPC4, ARSI, VNN2, WNT7A, APOB, ACSM3, SI, PPP1R1A, REN, ALDOB, BAX, H3C2, ACSL4, NPC1, CSPG5, DPEP1, CYP2D6, TCN2, CA5B, SULT4A1, PDGFRA, GPD1L, MRS2, TYRP1, B2M, KLF2, LDLR, PTPRB, THEM4, KNG1, PC, DDAH2, PSMB4, FBP2, TNFSF15, AFP, CBR3, SLC16A9, PABPC3, BPIFB2, ALDH3A1, LAMC1, PFKFB3, GOT2, GCK, ZDHHC2, NPR1, DCN, MCEE, IGFALS, HPSE, CLN6, AGXT, ERN1, CDA, UGP2, TM6SF2, AGRN, AKR1C3, GFUS, TBXAS1, GK5, APOD, CYP2A6, PCBP3, GCDH, TPMT, ISX, SULT1A2, ACBD6, INHBA, FDX2, ID1, SCRIB, DGAT2, SLC22A5, SLC52A3, SDC4, MMP16, ABO, PDE5A, ACADSB, CAD, HAS3, MTHFD2L, SLC17A2, PTGR3, PLA1A, MGAT4D, SNCAIP, ACOT1, PHKG1, BPGM, TYMP, FZD2, UGT2B11, ZNF473, HSD17B8, TTR, FAAH, PLAAT5, GATM, VCAN, CA7, CA5A, ACOT12, RAC2, BSG, B4GALNT1, KLB, INPP5J, CYP1A1, SPP2, INPP5B, THBS1, TREM1, FTCD, ALDH1A2, VNN1, FMO3, UGT2B15, B3GAT2, AOAH, CD38, CYP2A13, CHKA, ABHD15, SLC2A3, CYP19A1, LRAT, INMT, XPO5, SERPINA3, NCSTN, ACLY, SLC3A1, FOXC1, GLS2, PLCB4, NCF1, CYP4F2, G6PC1, LEPR, IL1RN, IP6K1, EPHA2, DAO, FADS2, SLC2A5, PYGM, STC2, DSEL, SPHK1, CYP8B1, ATP6V1B1, GHR, HPX, CHST8, PAFAH2, INPP1, CSF2RB, GPC2, ACSM6, STK40, GLIPR1, FA2H, LMCD1, ID2, GNMT, PLA2G5, PLCD3, SERPINA1, AGPAT2, TK1, CES1, IL6, NOX1, H4C12, CYP4F3, ACAA1, NR4A2, ABAT, SLC52A2, IYD, OAZ3, DNASE1L2, PDK1, SIRT1, CLN8, CTRB1, ERFE, TJP2, UGT3A2, ACSM2B, MATN3, GBA3, KCNJ11, GALC, SLC20A1, NOTUM, C1QTNF1, CDYL2, ENPP1, ARSJ, UGT1A9, GCSH, GPIHBP1, RHOQ, PGGHG, PHEX, CA1, SLC2A2, PLIN1, CYP2C9, SHH, NME1, CA13, ENPP6, GSTZ1, ECHDC3, CHRNB2, CHST7, FOLH1, S100A12, ACYP1, ABCD1, ACSBG2, PCSK6, SFTPA2, CYP4F22, LAMB1, AGPAT1, GALNT7, ENTPD5, SULF1, FOLR1, SMARCD3, B4GALT7, ACAT2, DGKK, SNCB, PRSS3
Column: ADVS-9-2105126-s002.xlsx-sgRNAs_used_in_this_study-Gene_Name; ADVS-9-2105126-s002.xlsx-in_vivo_CRISPR-Cas9_results-Genes
Caption: Supplemental Table 1  Click here for additional data file

Paper: PMC9313492
